Paper: PMC8041054
Source: Rummagene, which extracts columns of genes from supplementary tables. Genes are given as human symbols even where the study used another organism, and not in the table's order.

Column: fgene-12-633756.nxml--Gene_name
Caption: Genomes (KEGG)-based functional annotation was conducted using the genes in the p53 signaling pathway (**Table 3**)  KEGG pathway annotationsEZH2IGFBP3CDKN1AMDM2ZMAT3THBS1PTENBAXSESN2TNFRSF10BCASP3FOXO1SESN1CASP9CCND1
Genes (15): EZH2 CASP3 MDM2 CCND1 THBS1 CASP9 TNFRSF10B CDKN1A SESN2 PTEN FOXO1 IGFBP3 SESN1 ZMAT3 BAX
